Paper: PMC11973901
Gene lists read by software from the paper's tables and supplementary files (Rummagene). Names were converted to human gene symbols, whatever the organism studied; row order is not kept.

Column: table_s5_ddaf003.xlsx-Sheet_1-Table_S5_Exclusive_Spectrum_Count_of_Mass_Spec_of_endogenous_SETBP1
Genes (270): PDPR, HYOU1, LGALS1, ANXA5, FKBP3, PSMD2, HNRNPA3, CCT2, ZYX, FARSB, PSMD4, ACLY, ANP32B, TARDBP, RPL9, H2AZ1, PTMS, RPS14, HSBP1, CCT5, RPS11, AMOTL2, ALDH18A1, TMSB4X, NOLC1, RHOC, EEF1B2, EIF4H, EIF4A1, HINT1, CHCHD3, NUMA1, SRP14, TRIM28, RAN, CRABP1, HSD17B10, PCNA, EIF3M, RUFY1, PALLD, NASP, IGF2BP3, HMGB2, BTF3, DPYSL2, KRT9, ANXA6, SHKBP1, RPL14, TPP2, CPNE1, MSN, EIF2S3, RPL5, MCM7, VCP, PSAT1, YWHAB, RPL28, AKAP12, LDHB, AP2A1, AK2, NOS1AP, SPTAN1, CBX3, HDLBP, ESD, MAPK8IP3, TNIP1, PGD, PRKCSH, ARHGDIA, YBX1, MARCKS, STMN1, RBMX, NAP1L1, AKR1B1, ACTR1A, CCT3, TUBB3, HNRNPA1, IPO9, SNRNP200, MYH10, TALDO1, SSB, TMX1, CLTC, PHGDH, TRIM21, MDH2, ALDOA, CANX, CKB, DCXR, KCTD3, PDHB, MAPRE1, PGK1, CTTN, DYNC1H1, PRDX6, PLEC, GNAI2, RPL19, ITGB1, CTSD, YWHAQ, PRPF19, RCN1, LONP1, ATP5F1C, HSP90B1, LMNB1, CALD1, APEX1, HMGB1, RPS24, SETBP1, PPP2R1A, RPS15, MCCC2, RAB8A, NAP1L4, HMGCS1, RBBP4, MTCL3, PFAS, XRCC5, CD99, TSLIG3B, MCM3, RPS6, TAGLN2, GPI, AHCY, GLO1, BASP1, DDX39B, RAB11B, YWHAG, PSMC6, ENO1, ECHS1, PSMC5, RPS5, RPL32, EZR, TPT1, ATP1A1, RPL34, WDR11, TPR, SRSF2, RPS7, MON2, MEST, TUBB6, PHB1, ALB, HSPA1B, TCP1, PDIA4, ARF4, PPIB, RAC1, H1-10, FDFT1, EIF3B, SEPTIN11, VBP1, USP5, ACTR2, API5, LBR, XRCC6, IDH1, ARPC1A, DDOST, MARCKSL1, BCAT1, RPL24, ARPC3, ANP32A, XPO1, OXSR1, CKAP4, PFN1, MAGED2, PHB2, RTN4, CAPRIN1, RPS2, MYH9, RPS18, FLNA, THRAP3, RPL30, RPL10, MCM4, ST13, PSMC4, ELAVL1, HADHA, TXN, TUFM, KTN1, UBA1, U2AF2, YWHAE, TLN1, DBN1, SRP9, FAM91A1, VARS1, NMT1, CALM1, HNRNPM, DNAJA1, H3C1, ACOT7, IQGAP1, PAICS, VDAC1, SHMT2, GTF3C4, ATP5PO, SET, GSTP1, TPM3, RCC2, EEF1D, S100A11, LRPPRC, YWHAH, PRDX5, ANXA7, VCL, NUP210, CS, UBE2N, LMNA, IGF2BP1, PABPC4, SUMO2, MAP1B, PGAM1, BLM, PTMA, NPM1, ERH, P4HB, ILF2, HSP90AA1, H4C1, VDAC2, FADS2, PRKDC, CIRBP, RPS12, RPN2, SEC31A, RPS16, RPL10A, PARK7, HADH, EEF1G
